Paper: PMC10917066
Gene lists read by software from the paper's tables and supplementary files (Rummagene). Names were converted to human gene symbols, whatever the organism studied; row order is not kept.

Column: fimmu-15-1296855.nxml-Table_6-Gene_symbol
Genes (6): ALDH1A1, BMP4, EFNB2, MME, PLAUR, SLIT2
